Gene lists read by software from the paper's tables and supplementary files (Rummagene). Names were converted to human gene symbols, whatever the organism studied; row order is not kept.

Genes (562): AADACL3, AAR2, ABCB10, ABCG1, ABHD5, ACOX1, ACSL1, ACSS3, ACYP1, ADAM15, ADAMTS2, ADGRG3, ADISSP, AGBL5, AKAP1, AKAP5, AKT1S1, ALDH1A2, ALKBH3, ALOX5AP, ALPP, ANGEL1, ANK1, ANKH, ANKRD9, AP2A1, APAF1, APMAP, APOBR, APRT, AQP9, ARFGAP3, ARHGAP19, ARID3A, ARMH3, ATE1, ATIC, ATP5MC1, ATP6V1F, AVIL, B4GALT3, BABAM1, BAG1, BASP1, BAZ2B, BBS2, BCL2, BCL2L1, BCL6, BICDL1, BLVRB, BMX, BOD1L1, BSG, BTNL8, BTRC, C3orf62, C8orf33, CA4, CAB39, CACNB4, CACUL1, CADM4, CAMSAP1, CARM1, CASP4, CASS4, CAV1, CCDC124, CCDC9, CCNI, CCS, CD180, CD300LD, CD84, CD93, CDC34, CDK6, CDKN1A, CDPF1, CDYL2, CEACAM4, CEBPD, CEP19, CEP63, CEP85, CFAP92, CFLAR, CGNL1, CHID1, CHKA, CHLSN, CHRNA10, CHSY1, CISH, CKLF-CMTM1, CLDN10, CLEC18A, CLEC4E, CNOT9, CNPPD1, COG7, COL6A1, COQ6, CPD, CPQ, CR1, CRISPLD2, CRYGS, CSF2RB, CTDP1, CTRL, CUL4A, CXCR1, CXCR2, CYP26C1, CYP4F2, DAAM2, DAPK2, DCAF12, DCTD, DESI1, DGAT2, DHRS13, DHRSX, DIS3L2, DMAC2L, DMTN, DNAJA4, DNAJB2, DNAJC16, DNAJC27, DNAJC3, DOK4, DPH2, DPM2, DUS4L, DUX4, E2F2, E2F4, ECSIT, EFHC2, EGLN1, EHD2, EIF2AK1, EIF2D, EIF3B, ELF2, ELOB, EMCN, ENOX1, ENTPD5, EPB42, EREG, ERGIC1, ERGIC3, ERMARD, EXTL3, FAHD1, FAM117A, FAM171A2, FAM174A, FARS2, FARSB, FBXL13, FCAR, FCGR2A, FCGR2B, FECH, FGD4, FIS1, FKBP1B, FKBP8, FOSL2, FPR1, FPR2, FUNDC2, FUT4, FZD10, FZD8, GABARAPL1, GALNT14, GALNT16, GANC, GATA1, GCAT, GCLC, GCM1, GEMIN8, GGT5, GNA12, GOLGA2, GOLGA8K, GOSR2, GPR27, GPSM2, GPX1, GRAMD1C, GRINA, GSPT1, GUCD1, GUK1, GYPC, H1-0, H2AJ, H2AX, H3C10, HAGH, HAL, HDAC9, HDGFL2, HDHD5, HEBP1, HEBP2, HECW2, HIF1A, HLX, HMBS, HPS1, HRH2, HS3ST2, HSD17B8, HSDL2, HYAL3, HYCC2, IAH1, ICAM4, IFITM10, IFNAR1, IFRD1, IFRD2, IFT81, IGSF6, IKBIP, IL18R1, IL1R2, IL1RAP, IL6R, INHBB, IQGAP1, IRS2, ITPA, ITPRID1, JAZF1, JDP2, JPT2, JUND, KAZN, KCNA3, KCNE1, KCNE5, KCNJ15, KCNJ2, KCNT1, KIAA0232, KIAA0825, KIAA1191, KICS2, KIF27, KIR2DL4, KLC3, KLF1, KLHL2, KLHL36, KPNB1, LAMP1, LAMP2, LAT2, LBR, LCMT1, LETM2, LITAF, LMNB1, LRIG2, LRRC19, LRRC69, LSM2, LSMEM1, LSP1, LYL1, LYVE1, MAB21L3, MAF1, MANSC1, MAP2K4, MAPK3, MCCC2, MCL1, MCTP2, MED27, METTL17, MEX3D, MID1IP1, MKRN1, MLANA, MME, MNDA, MOB3B, MPV17, MPZL3, MRC2, MRPL14, MRPL23, MRPS5, MRRF, MSL1, MTPAP, MVP, MXD1, MXD4, MYB, MYG1, NAA25, NAMPT, NAXD, NBPF11, NDUFAF3, NDUFAF8, NDUFS8, NECAB2, NELFCD, NFIL3, NFIX, NFKBIB, NHLRC4, NHS, NIBAN1, NINL, NIT2, NKAP, NKAPL, NOP16, NOTCH3, NRBF2, NSMCE4A, NSUN7, NT5DC4, NT5E, NUDT1, NUP88, NUP93, ODC1, OLAH, OR2J3, OR2W3, OSBP2, OSBPL2, OSGIN1, OTX1, PACC1, PACSIN2, PADI4, PAQR8, PARS2, PBX2, PCCB, PCED1B, PCGF1, PCYOX1L, PDCD2L, PDHA1, PDK2, PFKFB3, PGM1, PHF23, PHF7, PHLDB1, PIGW, PIK3R2, PIWIL4, PLIN4, PLIN5, PLOD1, PLPP5, PLXNC1, PNO1, POGK, POLD2, POLL, POLR3D, PPOX, PPP1R3B, PPP2R5B, PPT2, PREX1, PRKCZ, PROK2, PRRG4, PSMF1, PSMG3, PTGES2, PTMS, PTPA, PTPRE, PUDP, PYGL, QPCT, R3HDM1, RAB19, RAB2B, RAB3IL1, RAD23A, RAD52, RAF1, RANBP10, RASL10B, RBM38, RCL1, REM2, RESF1, RGCC, RGS2, RHBDD1, RILP, RILPL1, RIPK4, RNASEH1, RNASEL, RNF112, RNF123, RNF126, RNF149, RNF187, ROGDI, ROPN1L, RPGRIP1, RSPH14, RTN4IP1, RUBCNL, RUNDC3A, SAAL1, SCFD2, SCO1, SELENBP1, SESN3, SH3GL1, SH3GLB2, SHARPIN, SIAH2, SLA, SLC11A2, SLC18B1, SLC1A5, SLC20A2, SLC22A23, SLC25A39, SLC2A1, SLC2A3, SLC37A3, SLC4A1, SLC6A8, SLC7A1, SLC7A5, SLCO4C1, SMARCD1, SMDT1, SMIM5, SMOX, SNCA, SNRNP25, SNRPA1, SNTB1, SNX22, SNX3, SNX5, SOD2, SPACA6, SPAG9, SPRYD4, SPTB, SRPK1, SRRD, ST6GALNAC4, STEAP4, STK11, STOML2, STX6, SUMF1, SUMO3, SYAP1, SYP, SYTL3, TAL1, TANGO2, TANGO6, TARBP1, TBC1D22B, TBC1D30, TBKBP1, TCF3, TCTN3, TESC, TFDP1, TGFA, TGFBRAP1, THBD, THTPA, TIMM10B, TLE3, TLR4, TMCC2, TMCC3, TMEM138, TMEM140, TMEM245, TMEM63B, TMEM71, TMPRSS9, TNF, TNFRSF10C, TNFRSF9, TNFSF11, TNFSF14, TNS1, TOMM6, TPGS2, TPST1, TRAP1, TREM1, TREML2, TRIM10, TRIM58, TSEN34, TSPAN17, TSTD2, TTC5, TXNL4A, TXNRD2, UBE2E2, UBE2G2, UBE2L5, UBE2O, UBE2V1, UBE3D, UBN1, UBP1, UBXN2B, UBXN6, UCP2, URB1, UROD, UROS, USP10, USP8, VAV1, VNN2, WDR11, WHAMM, YBX3, ZDHHC4, ZER1, ZFYVE19, ZNF106, ZNF200, ZNF202, ZNF438, ZNF440, ZNF486, ZNF487, ZNF619, ZNF623, ZNF789
Column: media-1.xlsx-DE_results_in_PPMI-symbol

Genes (330): ABCG1, ABHD5, ACOX1, ACSL1, ACSS3, ACYP1, ADGRG3, AGBL5, AKAP1, ALOX5AP, ANGEL1, ANKH, APAF1, APMAP, APOBR, AQP9, ARFGAP3, ARHGAP19, ARID3A, ARMH3, ATE1, ATIC, AVIL, BASP1, BAZ2B, BBS2, BCL2, BCL6, BICDL1, BMX, BOD1L1, BTNL8, BTRC, C3orf62, CA4, CAB39, CACNB4, CACUL1, CADM4, CAMSAP1, CASP4, CASS4, CCDC9, CCNI, CD84, CD93, CDK6, CDYL2, CEACAM4, CEBPD, CEP19, CEP63, CFLAR, CHRNA10, CHSY1, CISH, CKLF-CMTM1, CLDN10, CLEC18A, CLEC4E, COG7, COQ6, CPD, CPQ, CR1, CRISPLD2, CRYGS, CSF2RB, CTDP1, CTRL, CUL4A, CXCR1, CXCR2, CYP26C1, DAPK2, DCAF12, DGAT2, DHRS13, DHRSX, DIS3L2, DMAC2L, DNAJC16, DNAJC27, DNAJC3, DPH2, DUS4L, E2F2, EFHC2, EGLN1, EIF2AK1, EIF2D, EIF3B, ELF2, ENTPD5, ERGIC1, ERMARD, EXTL3, FAM174A, FARS2, FARSB, FBXL13, FCAR, FCGR2A, FCGR2B, FGD4, FOSL2, FPR1, FPR2, GABARAPL1, GALNT14, GANC, GCLC, GCM1, GEMIN8, GNA12, GOLGA2, GOSR2, GPR27, GPSM2, GRAMD1C, HAL, HDAC9, HDGFL2, HEBP1, HEBP2, HECW2, HIF1A, HLX, HRH2, HSDL2, HYCC2, IAH1, IFITM10, IFNAR1, IFRD1, IGSF6, IKBIP, IL18R1, IL1R2, IL1RAP, IL6R, IQGAP1, IRS2, JAZF1, JDP2, KCNA3, KCNJ15, KCNJ2, KIAA0232, KICS2, KIF27, KIR2DL4, KLHL2, KPNB1, LAMP1, LAMP2, LAT2, LBR, LCMT1, LETM2, LITAF, LMNB1, LRIG2, LRRC69, LSMEM1, LSP1, LYVE1, MANSC1, MAP2K4, MAPK3, MARCHF3, MARCHF8, MCCC2, MCL1, MCTP2, MED27, METTL17, MID1IP1, MKRN1, MLANA, MME, MNDA, MOB3B, MPZL3, MRPS5, MRRF, MSL1, MTARC1, MTPAP, MVP, MXD1, NAA25, NAMPT, NAXD, NBPF11, NECAB2, NELFCD, NFIL3, NFKBIB, NHS, NIBAN1, NIT2, NKAPL, NRBF2, NSUN7, NT5E, NUP88, NUP93, OSBPL2, OTX1, PACSIN2, PADI4, PAQR8, PBX2, PCED1B, PCYOX1L, PDHA1, PFKFB3, PGM1, PHF23, PIGW, PIK3R2, PLIN4, PLIN5, PLOD1, PLPP5, PLXNC1, POLR3D, PPP1R3B, PREX1, PRKCZ, PROK2, PRRG4, PTPRE, PUDP, PYGL, QPCT, R3HDM1, RAD52, RAF1, RANBP10, RCL1, REM2, RESF1, RGS2, RHBDD1, RNASEL, RNF149, ROPN1L, RPGRIP1, RUBCNL, SAAL1, SCFD2, SCO1, SESN3, SLA, SLC11A2, SLC18B1, SLC20A2, SLC22A23, SLC2A3, SLC37A3, SLC7A1, SLCO4C1, SMARCD1, SNRPA1, SNTB1, SNX22, SNX5, SOD2, SPACA6, SPAG9, SRPK1, STEAP4, STX6, SYAP1, SYTL3, TANGO6, TARBP1, TBC1D22B, TBC1D30, TBKBP1, TCF3, TCTN3, TGFA, TGFBRAP1, THBD, TIMM10B, TLE3, TLR4, TMCC3, TMEM140, TMEM245, TMEM71, TNFRSF10C, TNFRSF9, TNFSF11, TNFSF14, TPGS2, TREM1, TREML2, TSEN34, TTC5, UBE2E2, UBE2G2, UBE2L5, UBE2O, UBE2V1, UBE3D, UBN1, UBP1, UBXN2B, URB1, UROS, USP10, USP8, VAV1, VNN2, WDR11, WHAMM, ZNF106, ZNF200, ZNF202, ZNF438, ZNF440, ZNF486, ZNF487, ZNF619, ZNF623, ZNF789
Column: media-1.xlsx-DEG_w_same_direction_in_D_R-symbol

Genes (41): ACSL1, AQP9, AVIL, BOD1L1, CAB39, CADM4, CDYL2, CHSY1, CPD, CSF2RB, CXCR2, ENTPD5, FARS2, FCGR2A, GALNT14, GNA12, HSDL2, IFRD1, IKBIP, IL18R1, KIAA0232, LAMP2, LSP1, NFKBIB, NHS, NKAPL, NRBF2, PCED1B, PLIN4, POLR3D, PREX1, RESF1, RNF149, ROPN1L, RUBCNL, SLA, SPAG9, STX6, TGFA, UBXN2B, UROS
Column: media-1.xlsx-BRAINCode_same_direction-geneID; media-1.xlsx-BRAINCode_same_direction-geneName

Genes (29): ADGRG3, APAF1, CAB39, CD93, CR1, CRISPLD2, CXCR1, CXCR2, DNAJC3, FCAR, FCGR2A, FCGR2B, FPR1, FPR2, HEBP2, IQGAP1, KPNB1, LAMP1, LAMP2, MME, MNDA, MVP, NIT2, PGM1, PREX1, PYGL, QPCT, SLC2A3, SLCO4C1
Column: media-2.xlsx-Neutrophil_genes-gene_name

Genes (1547): AAR2, ABCC5, ABCF2, ABCG1, ABHD3, ABHD4, ABHD5, ABLIM1, ACACA, ACAD9, ACAP2, ACBD6, ACO1, ACOX1, ACSL1, ACSL3, ACSL4, ACSS1, ACSS3, ACTR2, ACTR3, ACVR1, ACVRL1, ACYP1, ADAM10, ADARB1, ADAT2, ADD2, ADGRE5, ADGRG3, ADISSP, ADM, AEN, AFF2, AFF3, AFG1L, AGAP5, AGAP6, AGO4, AGPAT3, AGTPBP1, AHCTF1, AIRIM, AK1, AKAP1, AKAP5, AKIRIN1, AKIRIN2, ALDH1A2, ALDH5A1, ALKBH3, ALMS1, ALOX5, ALOX5AP, ALPK1, ALPK3, ALPL, ALPP, AMD1, AMER1, AMIGO1, AMN1, ANGEL1, ANKH, ANKMY1, ANKRD13A, ANKRD16, ANKRD9, ANO10, ANP32A, ANTXR2, ANXA3, AP5B1, AP5S1, APAF1, APBB1IP, APC, APH1B, APMAP, APOBEC3A, APOBR, APTX, AQP9, AREL1, ARFGAP3, ARFIP1, ARHGAP15, ARHGAP17, ARHGAP19, ARHGAP25, ARHGAP30, ARHGAP31, ARHGAP32, ARHGAP44, ARHGAP9, ARHGEF40, ARID3A, ARID4B, ARL11, ARMH3, ARPC5, ARRDC3, ASAH1, ASB8, ASPH, ATF6, ATIC, ATP10A, ATP11B, ATP2C2, ATP5MC1, ATP6V1A, ATP6V1B2, ATP6V1C1, ATPAF2, ATRN, ATXN7, ATXN7L1, AVIL, AZIN1, B3GNT5, B3GNT8, B4GALT3, B4GALT5, B9D2, BABAM1, BACH1, BACH2, BASP1, BAZ1A, BAZ2B, BBS2, BCL10, BCL2, BCL2L1, BCL3, BCL6, BEND7, BEST1, BICDL1, BIN2, BKGD, BLTP3B, BMX, BNIPL, BOD1L1, BPHL, BRCA1, BROX, BRWD3, BSG, BST1, BTBD10, BTG1, BTNL8, BTRC, BYSL, C1QTNF3, C1RL, C3orf62, C5AR1, C5AR2, C5orf63, C7orf25, C8orf33, C8orf88, CA4, CAB39, CACNA1E, CACNB4, CACUL1, CADM4, CALD1, CAMSAP1, CAP1, CAPZA1, CAPZA2, CARD16, CARD6, CARM1, CASP4, CASP9, CASS4, CATSPERB, CAV1, CCDC126, CCDC186, CCDC28A, CCDC71L, CCDC88B, CCDC9, CCNG2, CCNJL, CCPG1, CCR9, CCSAP, CD180, CD22, CD300LD, CD46, CD55, CD58, CD59, CD83, CD84, CD93, CDA, CDC34, CDC42EP3, CDC42SE1, CDC50A, CDCA7L, CDHR3, CDK14, CDK19, CDK5R1, CDKL5, CDKN1B, CDPF1, CDYL2, CEACAM3, CEACAM4, CEBPB, CEBPD, CENATAC, CEP104, CEP19, CEP63, CEP85, CEP97, CERT1, CFAP68, CFLAR, CFP, CGAS, CHCT1, CHD6, CHIC2, CHID1, CHIT1, CHKA, CHLSN, CHMP1B, CHRNA10, CHSY1, CHUK, CINP, CISH, CKAP4, CKLF, CKLF-CMTM1, CLDN10, CLEC18A, CLEC2B, CLEC4D, CLEC4E, CLEC7A, CLIP1, CLN8, CLYBL, CMTM2, CMTM6, CNEP1R1, CNNM2, CNOT9, COG2, COG7, COL6A1, COL7A1, COMT, COP1, COPG1, COPS7B, COQ10B, COQ6, COQ8B, COX10, CPD, CPEB2, CPEB4, CPNE5, CPQ, CR1, CR2, CREB1, CREB5, CREBRF, CREM, CRISPLD2, CRK, CRLF3, CRYGS, CSF2RA, CSF2RB, CSF3R, CSNK2A1, CSNK2A2, CSRNP1, CTBP2, CTBS, CTDP1, CTNND1, CTPS1, CTSS, CUBN, CUL4A, CUL4B, CWC25, CXCL1, CXCL6, CXCR1, CXCR2, CYB5R4, CYP1B1, CYP26C1, CYP4F2, CYP4F3, CYRIA, CYRIB, CYSTM1, CYTH4, CYTIP, DAAM2, DAPK2, DAZAP2, DCAF12, DCAF4L1, DCP2, DCTD, DDAH2, DDB1, DDIT3, DDX31, DDX3X, DEF8, DEGS1, DENND10, DESI1, DET1, DGAT2, DHODH, DHRS13, DHRS7, DHRSX, DHX35, DICER1, DIP2B, DIS3L2, DMAC2L, DMTN, DNAJA4, DNAJC11, DNAJC25-GNG10, DNAJC27, DNAJC3, DNHD1, DNTTIP1, DOCK5, DOK3, DOK4, DPH2, DPH7, DRAM1, DRAXIN, DRC1, DRC12, DROSHA, DSC2, DUSP1, DUX4, DYNC1LI1, DYRK1A, DYSF, E2F2, E2F3, E2F4, EBF1, ECHDC3, ECSIT, EDEM3, EEFSEC, EEIG1, EFHC2, EGLN1, EIF2AK1, EIF2D, EIF3B, EIF4E3, ELAC2, ELF1, ELF2, ELL, ELOVL5, EMCN, ENOSF1, ENOX1, ENTPD1, ENTPD5, EPB41L2, EPHB1, EPHB4, EPHX2, EREG, ERGIC1, ERI3, ERMARD, ERO1A, ERV3-1, ETS2, EVI2B, EXD2, EXOC6, EXOC8, EXOSC7, EXTL3, EZH1, F2RL1, F5, F8, FADD, FAHD2A, FAM117A, FAM171A2, FAM174A, FAM177A1, FAM217B, FAM53C, FAM8A1, FAM91A1, FAR1, FARS2, FARSB, FBXL13, FBXL3, FBXL5, FBXO33, FBXO38, FCAR, FCGR2A, FCGR2B, FCGR3B, FCGRT, FCHO2, FCRL1, FEM1C, FFAR2, FGD2, FGD4, FHDC1, FHIP2A, FHIT, FITM2, FKBP9, FLNB, FLOT1, FLOT2, FLT3LG, FMNL3, FNDC3B, FNIP1, FOS, FOSL2, FPR1, FPR2, FRAT1, FRAT2, FRMD4B, FUT7, FXN, FYB1, FZD10, GAB1, GAB2, GABARAPL1, GALNT14, GALNT3, GALNT4, GALNT7, GANC, GATA1, GATB, GBA1, GBE1, GCA, GCAT, GCC1, GDAP1, GEMIN4, GEMIN8, GGACT, GGT1, GK, GLIPR1, GLIPR2, GLRX3, GLT1D1, GMCL1, GMPR2, GNA12, GNA13, GNAI3, GNAQ, GNG10, GOLGA2, GOLGA7, GOLGA7B, GOLGA8K, GOLM2, GOSR2, GPAT3, GPR153, GPR160, GPR27, GPSM2, GPX1, GRAMD1C, GRB10, GRWD1, GSTZ1, GUCD1, GYG1, H1-0, H1-6, H2BC18, H3-3A, H3-3B, H4C15, HACD4, HADH, HAGH, HAL, HAPSTR1, HAUS4, HBP1, HCAR2, HCAR3, HCK, HCLS1, HEBP1, HEBP2, HECA, HECW2, HEMK1, HEXA, HHAT, HIF1A, HIPK3, HK3, HLA-E, HLX, HMGCR, HMGXB3, HNRNPH2, HNRNPH3, HPCAL4, HPS4, HRH2, HSD17B11, HSD17B8, HSDL2, HSH2D, HSPA1A, HSPA6, HTATIP2, HTR7, HTRA3, HUS1, HYAL3, HYCC2, ICAM3, ICAM4, IDH3A, IER2, IFI16, IFITM10, IFITM2, IFNAR1, IFNGR1, IFNGR2, IFRD1, IFRD2, IFT27, IFT38, IGF2R, IGSF6, IKBIP, IKBKE, IL10RB, IL18R1, IL18RAP, IL1B, IL1R1, IL1R2, IL1RAP, IL6R, INAFM1, INHBB, INKA2, INSC, INTS6, INTS9, IPMK, IPO9, IQGAP1, IRAG1, IRAG2, IRF2BPL, IRS2, ISY1, ITCH, ITFG2, ITGA5, ITGAM, ITM2B, ITPA, ITPR1, ITPRID1, ITPRIP, ITSN2, IVNS1ABP, JADE1, JAG1, JAML, JDP2, JMJD1C, JPT1, JPT2, JRK, JUNB, KANSL3, KAT6A, KATNBL1, KAZN, KBTBD2, KBTBD7, KCNA3, KCNE1, KCNE3, KCNE5, KCNH8, KCNJ15, KCNJ2, KDM4C, KDM5B, KDM7A, KIAA0040, KIAA0232, KIAA0825, KICS2, KIDINS220, KIF13A, KIF1B, KIF27, KIF3C, KIR2DL3, KL, KLC3, KLF1, KLF5, KLF6, KLHL2, KLHL3, KLHL36, KLHL8, KLLN, KMT2A, KNOP1, KPNA1, KPNB1, KRAS, KREMEN1, LAMP1, LAMP2, LANCL2, LARP1, LARS2, LASP1, LAT, LAT2, LATS2, LBHD1, LBR, LCP1, LDLRAD4, LEAP2, LETM2, LHPP, LIG3, LILRA2, LILRB3, LILRB5, LIMD1, LIMK2, LIN7A, LIPN, LITAF, LMBRD1, LMF1, LMNB1, LMO7, LMTK2, LPCAT2, LPCAT3, LPGAT1, LPP, LRG1, LRIG2, LRRC4, LRRC41, LRRC57, LRRC69, LRRK2, LRRN1, LSM2, LSMEM1, LSP1, LTB4R, LXN, LY9, LY96, LYN, LYRM1, LYRM4, LYST, LYVE1, MAB21L3, MAEA, MAF1, MAK, MAN1A1, MAN2C1, MANSC1, MAP1LC3A, MAP2K4, MAP2K6, MAP3K15, MAP3K2, MAP3K5, MAP4K4, MAP7D3, MAPK1, MAPK14, MAPK3, MAPKAPK5, MARCKS, MBD4, MBOAT2, MCCC1, MCCC2, MCEMP1, MCL1, MCMBP, MCTP1, MCTP2, MDM2, MDN1, MED27, MEFV, MEGF9, MESD, METAP1D, METRNL, METTL16, MFN2, MGAM, MGAM2, MIA2, MID1IP1, MIPEP, MKLN1, MKNK1, MKS1, MLANA, MME, MMP9, MN1, MNDA, MOB3B, MORC2, MOSPD2, MPI, MPV17, MPZ, MPZL2, MPZL3, MRC2, MRPS5, MRRF, MSL1, MSRB1, MTA3, MTERF4, MTFMT, MTG1, MTHFS, MTMR10, MTMR6, MTMR8, MTPAP, MTR, MTX1, MVP, MXD1, MXD3, MXD4, MYADM, MYG1, MYLIP, MYO19, MYO1F, N4BP1, NAA25, NABP1, NADK, NAIP, NAMPT, NARF, NAT10, NAXD, NBAS, NBN, NBPF11, NBR1, NCF2, NCF4, NCOA1, NCOA2, NCOA5, NCR1, NDEL1, NDUFA10, NDUFAF6, NDUFS8, NDUFV3, NECAB2, NECAP1, NECTIN1, NEIL2, NEK7, NELFCD, NELL2, NF2, NFE2L2, NFIL3, NFIX, NFKBIA, NFKBIZ, NFS1, NFYA, NHEJ1, NHLRC1, NHS, NIBAN1, NIBAN3, NID1, NIN, NINL, NIT1, NIT2, NKAP, NKAPL, NLE1, NLRC4, NLRP12, NLRP6, NLRX1, NME8, NMI, NMNAT1, NOD2, NOL10, NOL6, NOL9, NOM1, NOP14, NOTCH3, NPEPPS, NPL, NQO2, NR3C1, NR3C2, NRBF2, NRDC, NSD2, NSUN7, NT5C2, NT5E, NUDCD3, NUFIP2, NUMB, NUP214, NUP50, NUP58, NUP88, NUP93, NUP98, OCRL, ODC1, OGA, OGFRL1, OLAH, OOSP1, OPLAH, OR2J3, OSBP2, OSBPL11, OSBPL2, OSBPL8, OSBPL9, OSER1, OSGEP, OSGIN1, OSGIN2, OSM, OSTF1, OTX1, OVGP1, OXA1L, P2RX5, P2RY13, PABPC4, PACC1, PACSIN2, PADI4, PAF1, PAFAH1B2, PAK1, PAK2, PAOX, PAQR8, PARP6, PARP8, PARS2, PASK, PATZ1, PBX2, PCBD2, PCCB, PCED1B, PCNX1, PCNX2, PCYOX1L, PDHA1, PDK2, PDK3, PDZD8, PEDS1, PELI1, PELI2, PELO, PEX10, PEX14, PFKFB2, PFKFB3, PFKFB4, PGLYRP1, PGM1, PGS1, PHC2, PHF20L1, PHF21A, PHF23, PHF7, PHLDB1, PHLPP1, PHTF1, PIAS1, PICALM, PIGL, PIGW, PIK3CG, PIK3R2, PIP4P2, PISD, PITRM1, PJA2, PKN2, PLAU, PLAUR, PLB1, PLCG2, PLD4, PLIN3, PLIN4, PLIN5, PLOD1, PLPP1, PLPP5, PLPPR2, PLVAP, PLXDC2, PLXNC1, PNPO, POFUT1, POGK, POLA2, POLD2, POLL, POLR1A, POLR3A, POLR3C, POLR3D, POLR3E, POLR3H, POLR3K, POR, PPM1D, PPME1, PPP1R10, PPP1R12A, PPP1R15A, PPP1R15B, PPP1R3B, PPP1R3D, PPP2R3C, PPP2R5A, PPP3CA, PPP4R1, PPP4R2, PRDM1, PRDM10, PRDM16, PRDM5, PRDM8, PRDX2, PREP, PREX1, PRKAR1A, PRKN, PRMT7, PROK2, PRR5, PRRG4, PSEN1, PSENEN, PSG3, PSG6, PSMC3IP, PSMF1, PSMG4, PTAFR, PTBP3, PTCD2, PTEN, PTGES2, PTGS2, PTMS, PTPA, PTPDC1, PTPN12, PTPRC, PTPRE, PTPRJ, PUDP, PUS1, PXK, PYGL, QDPR, QKI, QPCT, R3HDM1, RAB11FIP1, RAB19, RAB1A, RAB21, RAB24, RAB27A, RAB2A, RAB2B, RAB31, RAB33B, RAB36, RAB3D, RAB3IL1, RAB43, RAB5IF, RAB8B, RAB9B, RABGEF1, RAD21, RAD23A, RAD23B, RAD52, RAF1, RALB, RALGAPA2, RANBP10, RAPGEF2, RASGEF1A, RASSF2, RASSF3, RB1CC1, RBFA, RBM19, RBM22, RBM23, RBM38, RBM47, RBMS1, RBPJ, RC3H1, RCBTB2, RCC1L, RCCD1, REM2, REPS2, RESF1, RFC2, RFLNB, RFT1, RFTN1, RGCC, RGL4, RGS14, RGS2, RHOT1, RICTOR, RILPL1, RIT1, RLIM, RNASE6, RNASEH1, RNASEH2B, RNASEL, RNF113B, RNF13, RNF130, RNF141, RNF145, RNF146, RNF149, RNF169, RNF187, RNF19B, RNF227, ROCK1, ROGDI, ROPN1L, RORC, RP2, RPGR, RPGRIP1, RPS6KA3, RPTOR, RRAGC, RRAGD, RRBP1, RRM2B, RRP1B, RRP8, RSBN1L, RSPH14, RSRP1, RTF1, RTF2, RTN3, RTN4IP1, RUBCNL, RYBP, S100A11, S100A9, S100P, S1PR4, SAAL1, SAMD15, SAMD8, SAMSN1, SAMTOR, SBNO2, SCFD2, SCN3A, SCO1, SDCBP, SEC24D, SEH1L, SEL1L, SELENBP1, SELL, SELPLG, SEMA4F, SERINC1, SERINC3, SERPINA1, SERPINB1, SFMBT2, SFXN2, SFXN5, SGK1, SH3BP5L, SH3GL1, SH3GLB1, SH3RF3, SHOC2, SIAH2, SIGLEC5, SIPA1L2, SIRPG, SIRT7, SKAP2, SLA, SLAMF1, SLC11A1, SLC11A2, SLC12A6, SLC12A9, SLC16A3, SLC18B1, SLC1A5, SLC20A2, SLC22A15, SLC22A23, SLC22A4, SLC25A26, SLC25A39, SLC26A8, SLC2A3, SLC35A2, SLC36A3, SLC37A3, SLC38A2, SLC40A1, SLC43A1, SLC4A1, SLC60A2, SLC6A6, SLC6A8, SLC7A1, SLC7A5, SLC7A6, SLC8A1, SLC9D1, SLCO4C1, SLMAP, SLU7, SMAD3, SMCHD1, SMDT1, SMIM5, SNCA, SND1, SNRK, SNRPA1, SNTB2, SNX10, SNX22, SNX29, SOD2, SOFU1, SORL1, SOS2, SP3, SPACA6, SPAG1, SPAG9, SPAST, SPATA13, SPNS2, SPOPL, SPRYD4, SPTLC2, SPTY2D1, SREBF2, SRGN, SRPK1, SRPK2, ST20-MTHFS, ST3GAL4, ST3GAL5, ST6GAL1, ST6GALNAC2, ST6GALNAC3, ST6GALNAC4, ST8SIA4, STAG2, STARD3NL, STAT3, STAT5A, STAT5B, STEAP4, STK11, STK17B, STK3, STK38L, STK4, STRN, STS, STX10, STX3, STX6, STXBP3, STXBP5, SULT1B1, SUMF1, SUN1, SYAP1, SYP, SYTL3, TACC1, TADA2B, TAF11L12, TAF4B, TAGAP, TAL1, TAMM41, TANC2, TANGO2, TANGO6, TAOK1, TARBP1, TARS2, TAS2R3, TAS2R4, TBC1D14, TBC1D30, TBCD, TBK1, TBKBP1, TCF3, TCF7, TDP2, TDRKH, TECPR2, TENM1, TENT4A, TET2, TEX2, TFEB, TGFA, TGFBR1, TGFBR2, TGFBRAP1, TGIF2-RAB5IF, TGM2, TGM3, THBD, THEM4, THOC5, THTPA, TIMM10B, TIMM22, TIMM23B, TIPARP, TLE3, TLE4, TLR1, TLR2, TLR4, TLR5, TLR6, TLR8, TM6SF1, TM9SF2, TMBIM6, TMCC2, TMCC3, TMCO2, TMED6, TMED8, TMEM120A, TMEM121B, TMEM140, TMEM154, TMEM167B, TMEM177, TMEM18, TMEM185B, TMEM245, TMEM252, TMEM260, TMEM33, TMEM41A, TMEM43, TMEM45B, TMEM63B, TMEM71, TMEM91, TMF1, TMX4, TNFRSF10C, TNFRSF12A, TNFRSF9, TNFSF11, TNFSF14, TNPO3, TNRC6A, TNS1, TOM1, TOPORS, TOR1AIP1, TOR1AIP2, TP53I11, TP53INP1, TPD52L2, TPGS2, TPST1, TRABD2A, TRAF3, TRAP1, TRAPPC8, TREM1, TREML2, TRIB1, TRIM21, TRIM25, TRIM35, TRIM39, TRIM44, TRIML2, TRIO, TRIT1, TRMT10B, TRMT44, TRPM6, TSC22D3, TSEN2, TSEN34, TSHZ2, TSPAN17, TSPAN2, TTC12, TTC5, TTYH2, TUFT1, TUT7, TWNK, TXNIP, TXNL4A, TXNRD1, TXNRD2, TYROBP, TYW1, UBE2D1, UBE2E2, UBE2G2, UBE2O, UBE2V1, UBE2W, UBE3D, UBIAD1, UBN1, UBP1, UBR2, UBTD1, UBXN2B, UBXN6, UBXN7, UCKL1, UCP2, UEVLD, UMPS, UQCC1, URB1, URB2, UROS, USP10, USP15, USP32, USP4, USP6, USP8, UST, UTP20, UTP25, UTP4, UXS1, VAPA, VASP, VAV1, VAV3, VCPIP1, VCPKMT, VEGFA, VMP1, VNN1, VNN2, VPS4B, VSIG10, VSIG4, VSIR, WDFY3, WDR12, WDR27, WDR4, WDR47, WDR59, WDR77, WHR1, WIPF1, WNT3, XPNPEP1, XPO5, XPO6, YIPF1, YIPF2, YIPF4, YY2, ZBTB18, ZBTB34, ZBTB40, ZC2HC1B, ZC3H11A, ZC3H12D, ZDHHC18, ZER1, ZFP36L1, ZFP42, ZFYVE16, ZFYVE19, ZNF106, ZNF117, ZNF133, ZNF148, ZNF169, ZNF20, ZNF200, ZNF202, ZNF217, ZNF222, ZNF230, ZNF251, ZNF267, ZNF281, ZNF318, ZNF324B, ZNF33A, ZNF343, ZNF397, ZNF429, ZNF438, ZNF440, ZNF486, ZNF487, ZNF586, ZNF599, ZNF608, ZNF619, ZNF623, ZNF66, ZNF697, ZNF763, ZNF776, ZNF783, ZNF787, ZNF789, ZNF844, ZNF862, ZSCAN25
Column: media-3.xlsx-PPMI_UPDRS_DE-symbol

Genes (1193): ABCC5, ABCF2, ABCG1, ABHD3, ABHD4, ABHD5, ABLIM1, ACACA, ACAD9, ACAP2, ACBD6, ACOX1, ACSL1, ACSL4, ACSS1, ACSS3, ACTR2, ACTR3, ACVR1, ACVRL1, ACYP1, ADARB1, ADAT2, ADGRE5, ADGRG3, ADM, AEN, AFF2, AFF3, AGAP6, AGO4, AGTPBP1, AHCTF1, AKAP1, AKIRIN1, AKIRIN2, ALDH1A2, ALDH5A1, ALKBH3, ALMS1, ALOX5, ALOX5AP, ALPK1, ALPK3, ALPL, AMD1, AMER1, AMIGO1, AMN1, ANKH, ANKRD13A, ANO10, ANP32A, ANTXR2, ANXA3, AP5B1, APAF1, APBB1IP, APC, APMAP, APOBEC3A, APOBR, APTX, AQP9, AREL1, ARFGAP3, ARFIP1, ARHGAP15, ARHGAP19, ARHGAP25, ARHGAP30, ARHGAP9, ARHGEF40, ARID3A, ARID4B, ARL11, ARMH3, ARPC5, ARRDC3, ASAH1, ASB8, ASPH, ATF6, ATIC, ATP10A, ATP6V1A, ATP6V1B2, ATP6V1C1, ATRN, ATXN7, ATXN7L1, AVIL, B3GNT5, B3GNT8, B4GALT5, B9D2, BACH1, BACH2, BASP1, BAZ1A, BAZ2B, BBS2, BCL10, BCL2, BCL3, BCL6, BEND7, BEST1, BICDL1, BIN2, BKGD, BLTP3B, BMX, BNIPL, BOD1L1, BRCA1, BROX, BRWD3, BST1, BTBD10, BTNL8, BTRC, C1QTNF3, C1RL, C3orf62, C5AR1, C5AR2, C5orf63, C7orf25, C8orf33, C8orf88, CA4, CAB39, CACNA1E, CACNB4, CACUL1, CADM4, CALD1, CAMSAP1, CAP1, CARD6, CASP4, CASP9, CASS4, CCDC28A, CCDC71L, CCNG2, CCNJL, CCPG1, CCSAP, CD180, CD22, CD46, CD55, CD58, CD59, CD83, CD84, CD93, CDA, CDC42EP3, CDC42SE1, CDCA7L, CDHR3, CDK14, CDK19, CDK5R1, CDKL5, CDYL2, CEACAM3, CEACAM4, CEBPB, CEBPD, CENATAC, CEP19, CEP63, CEP85, CERT1, CFAP68, CFLAR, CFP, CHD6, CHIC2, CHIT1, CHMP1B, CHRNA10, CHSY1, CINP, CKAP4, CKLF, CKLF-CMTM1, CLDN10, CLEC18A, CLEC4D, CLEC4E, CLEC7A, CLIP1, CLYBL, CMTM2, CMTM6, CNEP1R1, CNOT9, COG2, COG7, COP1, COQ10B, COQ6, COQ8B, COX10, CPD, CPEB2, CPEB4, CPNE5, CPQ, CR1, CR2, CREB1, CREB5, CREBRF, CRISPLD2, CRK, CRLF3, CRYGS, CSF2RA, CSF2RB, CSF3R, CSNK2A1, CSNK2A2, CSRNP1, CTBP2, CTBS, CTSS, CUBN, CUL4A, CWC25, CXCL1, CXCL6, CXCR1, CXCR2, CYB5R4, CYP26C1, CYP4F3, CYRIA, CYRIB, CYSTM1, CYTH4, CYTIP, DAPK2, DAZAP2, DCAF4L1, DCP2, DCTD, DDAH2, DDB1, DDIT3, DDX31, DDX3X, DEF8, DEGS1, DENND10, DET1, DGAT2, DHRS13, DHRS7, DHRSX, DHX35, DICER1, DIP2B, DIS3L2, DMAC2L, DNAJA4, DNAJC11, DNAJC25-GNG10, DNAJC3, DNHD1, DNTTIP1, DOCK5, DOK3, DOK4, DPH7, DRAM1, DRAXIN, DRC12, DROSHA, DUSP1, DYNC1LI1, DYRK1A, DYSF, E2F3, EBF1, ECHDC3, EEFSEC, EEIG1, EFHC2, EGLN1, EIF2D, EIF3B, EIF4E3, ELAC2, ELF2, ELL, ELOVL5, EMCN, ENOSF1, ENOX1, ENTPD1, EPB41L2, EPHB1, EPHB4, EREG, ERGIC1, ERI3, ERMARD, ERV3-1, ETS2, EVI2B, EXOC6, EXOC8, EXOSC7, EXTL3, EZH1, F2RL1, F5, F8, FADD, FAM174A, FAM177A1, FAM217B, FAM53C, FAM8A1, FAM91A1, FAR1, FARS2, FARSB, FBXL13, FBXL5, FBXO33, FBXO38, FCAR, FCGR2A, FCGR2B, FCGR3B, FCGRT, FCHO2, FCRL1, FEM1C, FFAR2, FGD4, FHDC1, FHIP2A, FHIT, FKBP9, FLNB, FLOT1, FLOT2, FLT3LG, FMNL3, FNDC3B, FNIP1, FOS, FOSL2, FPR1, FPR2, FRAT1, FRAT2, FRMD4B, FUT7, FYB1, GAB1, GAB2, GABARAPL1, GALNT14, GALNT3, GALNT4, GALNT7, GANC, GBA1, GBE1, GCA, GDAP1, GEMIN8, GGT1, GK, GLIPR1, GLIPR2, GLRX3, GLT1D1, GMCL1, GMPR2, GNA13, GNAI3, GNAQ, GNG10, GOLGA7, GOLGA7B, GOLGA8K, GOSR2, GPAT3, GPR160, GPR27, GPSM2, GRAMD1C, GRB10, GYG1, H1-6, H2BC18, H3-3A, H3-3B, H4C15, HACD4, HAL, HAPSTR1, HAUS4, HBP1, HCAR2, HCAR3, HCK, HCLS1, HEBP2, HECA, HECW2, HEMK1, HEXA, HHAT, HIF1A, HIPK3, HK3, HLA-E, HLX, HMGCR, HMGXB3, HNRNPH2, HPS4, HRH2, HSD17B11, HSDL2, HSH2D, HSPA1A, HSPA6, HTATIP2, HTR7, HUS1, HYCC2, ICAM3, IDH3A, IFITM10, IFNAR1, IFNGR1, IFNGR2, IFRD1, IGF2R, IGSF6, IKBIP, IKBKE, IL10RB, IL18R1, IL18RAP, IL1B, IL1R1, IL1R2, IL1RAP, IL6R, INKA2, INSC, INTS6, INTS9, IPMK, IPO9, IQGAP1, IRAG1, IRAG2, IRF2BPL, IRS2, ISY1, ITFG2, ITGA5, ITGAM, ITM2B, ITPR1, ITPRID1, ITPRIP, ITSN2, JAG1, JAML, JDP2, JMJD1C, JPT1, JPT2, JRK, JUNB, KANSL3, KAT6A, KATNBL1, KAZN, KBTBD2, KBTBD7, KCNA3, KCNE1, KCNE3, KCNE5, KCNH8, KCNJ15, KCNJ2, KDM4C, KDM5B, KDM7A, KIAA0040, KIAA0232, KIAA0825, KICS2, KIDINS220, KIF13A, KIF1B, KIF27, KIF3C, KL, KLF5, KLF6, KLHL2, KLHL8, KLLN, KMT2A, KNOP1, KPNA1, KPNB1, KREMEN1, LAMP2, LANCL2, LARP1, LARS2, LASP1, LAT, LAT2, LATS2, LBR, LCP1, LDLRAD4, LETM2, LIG3, LILRA2, LILRB3, LILRB5, LIMK2, LIN7A, LIPN, LITAF, LMF1, LMNB1, LMO7, LMTK2, LPCAT2, LPCAT3, LPGAT1, LPP, LRG1, LRIG2, LRRC4, LRRC41, LRRC57, LRRK2, LRRN1, LSMEM1, LTB4R, LXN, LY9, LY96, LYN, LYRM1, LYST, LYVE1, MAB21L3, MAEA, MAK, MANSC1, MAP1LC3A, MAP2K4, MAP3K2, MAP3K5, MAP4K4, MAP7D3, MAPK1, MAPK14, MAPK3, MAPKAPK5, MARCKS, MBOAT2, MCCC1, MCCC2, MCEMP1, MCL1, MCMBP, MCTP1, MCTP2, MDM2, MDN1, MED27, MEFV, MEGF9, MESD, METAP1D, METRNL, METTL16, MGAM, MGAM2, MIA2, MID1IP1, MIPEP, MKLN1, MKNK1, MLANA, MME, MNDA, MORC2, MOSPD2, MPI, MPZ, MPZL3, MRRF, MSL1, MSRB1, MTA3, MTERF4, MTFMT, MTHFS, MTMR10, MTMR6, MTMR8, MTPAP, MTR, MTX1, MVP, MXD1, MXD3, MYADM, MYLIP, MYO19, MYO1F, N4BP1, NAA25, NABP1, NADK, NAIP, NAMPT, NARF, NAT10, NAXD, NBAS, NBPF11, NBR1, NCF2, NCF4, NCOA1, NCOA2, NDEL1, NDUFA10, NDUFAF6, NECAP1, NECTIN1, NEIL2, NEK7, NELFCD, NELL2, NFE2L2, NFIL3, NFKBIA, NFKBIZ, NFYA, NHS, NIBAN1, NIBAN3, NIN, NIT1, NIT2, NKAPL, NLRC4, NLRP12, NLRP6, NLRX1, NMI, NMNAT1, NOD2, NOL10, NOL6, NOL9, NOM1, NOP14, NOTCH3, NPEPPS, NPL, NQO2, NR3C1, NR3C2, NRBF2, NRDC, NSD2, NSUN7, NT5C2, NT5E, NUDCD3, NUFIP2, NUMB, NUP214, NUP50, NUP58, NUP88, NUP93, NUP98, ODC1, OGA, OGFRL1, OPLAH, OR2J3, OSBPL11, OSBPL2, OSBPL8, OSER1, OSGIN1, OSGIN2, OSM, OSTF1, OTX1, OVGP1, P2RX5, P2RY13, PABPC4, PACC1, PACSIN2, PADI4, PAFAH1B2, PAK1, PAK2, PAOX, PAQR8, PARP8, PASK, PBX2, PCCB, PCED1B, PCNX1, PCNX2, PDHA1, PDK3, PDZD8, PELI1, PELI2, PELO, PEX14, PFKFB2, PFKFB3, PFKFB4, PGLYRP1, PGS1, PHC2, PHF20L1, PHF21A, PHF23, PHF7, PHLDB1, PHLPP1, PHTF1, PIAS1, PICALM, PIGL, PIGW, PIK3CG, PIP4P2, PISD, PITRM1, PJA2, PKN2, PLAU, PLAUR, PLB1, PLCG2, PLD4, PLIN3, PLIN4, PLIN5, PLOD1, PLPP1, PLPP5, PLPPR2, PLXDC2, PLXNC1, POLA2, POLR1A, POLR3A, POLR3C, POLR3E, POR, PPM1D, PPME1, PPP1R10, PPP1R12A, PPP1R15A, PPP1R15B, PPP1R3B, PPP1R3D, PPP2R3C, PPP2R5A, PPP3CA, PPP4R1, PRDM1, PRDM10, PRDM5, PRDM8, PREX1, PRKAR1A, PRMT7, PROK2, PRRG4, PSEN1, PSENEN, PSG3, PSG6, PTAFR, PTBP3, PTCD2, PTEN, PTGS2, PTPDC1, PTPN12, PTPRC, PTPRE, PTPRJ, PUS1, PXK, PYGL, QDPR, QKI, QPCT, R3HDM1, RAB11FIP1, RAB1A, RAB21, RAB24, RAB27A, RAB2A, RAB31, RAB33B, RAB36, RAB3D, RAB43, RAB5IF, RAB8B, RAD21, RAD23B, RAD52, RAF1, RALB, RALGAPA2, RAPGEF2, RASSF2, RASSF3, RBFA, RBM19, RBM23, RBM47, RBMS1, RBPJ, RC3H1, RCBTB2, RCC1L, REM2, REPS2, RESF1, RFC2, RFLNB, RFTN1, RGCC, RGL4, RGS14, RGS2, RICTOR, RILPL1, RIT1, RNASE6, RNASEH2B, RNASEL, RNF113B, RNF13, RNF130, RNF141, RNF145, RNF146, RNF149, RNF169, RNF19B, ROCK1, ROPN1L, RORC, RP2, RPGR, RPGRIP1, RPTOR, RRAGC, RRAGD, RRM2B, RRP1B, RRP8, RSBN1L, RSRP1, RTF2, RTN3, RUBCNL, RYBP, S100A11, S100A9, S1PR4, SAAL1, SAMD15, SAMD8, SBNO2, SCFD2, SCO1, SDCBP, SEC24D, SEH1L, SEL1L, SELL, SELPLG, SEMA4F, SERPINA1, SERPINB1, SFMBT2, SFXN5, SGK1, SH3BP5L, SH3GLB1, SHOC2, SIGLEC5, SIPA1L2, SIRPG, SIRT7, SKAP2, SLA, SLAMF1, SLC11A1, SLC11A2, SLC12A6, SLC12A9, SLC16A3, SLC18B1, SLC20A2, SLC22A15, SLC22A23, SLC22A4, SLC25A26, SLC26A8, SLC2A3, SLC35A2, SLC37A3, SLC40A1, SLC43A1, SLC60A2, SLC6A6, SLC7A1, SLC7A6, SLC8A1, SLC9D1, SLCO4C1, SLMAP, SMAD3, SMCHD1, SND1, SNRK, SNRPA1, SNTB2, SNX10, SNX22, SNX29, SOD2, SORL1, SOS2, SP3, SPACA6, SPAG1, SPAG9, SPAST, SPNS2, SPOPL, SPTLC2, SPTY2D1, SREBF2, SRGN, SRPK1, SRPK2, ST20-MTHFS, ST3GAL4, ST3GAL5, ST6GAL1, ST6GALNAC2, ST6GALNAC3, ST8SIA4, STARD3NL, STAT3, STAT5B, STEAP4, STK17B, STK3, STK38L, STK4, STS, STX10, STX3, STX6, STXBP3, STXBP5, SULT1B1, SUN1, SYAP1, SYTL3, TACC1, TADA2B, TAF4B, TAGAP, TAMM41, TANC2, TANGO6, TARBP1, TARS2, TBC1D14, TBC1D30, TBCD, TBKBP1, TCF3, TCF7, TDP2, TDRKH, TECPR2, TENT4A, TET2, TFEB, TGFA, TGFBR2, TGM3, THBD, THEM4, THOC5, TIMM10B, TIMM22, TIMM23B, TLE3, TLE4, TLR1, TLR2, TLR4, TLR5, TLR6, TLR8, TM6SF1, TM9SF2, TMBIM6, TMCC3, TMED8, TMEM120A, TMEM121B, TMEM140, TMEM154, TMEM167B, TMEM177, TMEM18, TMEM185B, TMEM245, TMEM252, TMEM33, TMEM41A, TMEM43, TMEM45B, TMEM71, TMEM91, TMX4, TNFRSF10C, TNFRSF12A, TNFRSF9, TNFSF14, TNRC6A, TOM1, TOPORS, TOR1AIP1, TOR1AIP2, TP53I11, TP53INP1, TPD52L2, TRABD2A, TRAF3, TRAP1, TREM1, TREML2, TRIB1, TRIM21, TRIM25, TRIM44, TRIML2, TRIT1, TRMT10B, TRMT44, TRPM6, TSC22D3, TSEN2, TSEN34, TSHZ2, TSPAN2, TTC12, TTC5, TUFT1, TUT7, TXNIP, TXNRD1, TYROBP, TYW1, UBE2D1, UBE2G2, UBE2W, UBE3D, UBIAD1, UBN1, UBP1, UBR2, UBTD1, UBXN2B, UCKL1, UMPS, UQCC1, URB1, URB2, UROS, USP10, USP15, USP32, USP4, USP6, UTP20, UTP25, UTP4, UXS1, VAPA, VASP, VAV1, VAV3, VCPIP1, VCPKMT, VEGFA, VMP1, VNN1, VNN2, VPS4B, VSIR, WDFY3, WDR12, WDR27, WDR4, WDR59, WDR77, WHR1, WIPF1, XPO5, XPO6, YIPF1, YIPF4, ZBTB18, ZBTB34, ZBTB40, ZC3H11A, ZC3H12D, ZDHHC18, ZFP36L1, ZFP42, ZFYVE16, ZNF106, ZNF117, ZNF133, ZNF200, ZNF202, ZNF217, ZNF230, ZNF251, ZNF267, ZNF281, ZNF318, ZNF33A, ZNF343, ZNF438, ZNF486, ZNF487, ZNF586, ZNF599, ZNF66, ZNF697, ZNF776, ZNF783, ZNF787, ZNF789
Column: media-3.xlsx-Replicated_genes-symbol

Genes (83): ABCG1, ADAM15, ADISSP, AKAP5, ALDH1A2, ANKRD9, APOBR, CD180, CD300LD, CD93, CDKN1A, CEBPD, CEP19, CISH, CLEC18A, CLEC4E, COL6A1, CSF2RB, CTRL, CXCR2, DAAM2, DNAJC3, DUX4, E2F2, EIF2AK1, FBXL13, FECH, FGD4, GCAT, GPX1, GRAMD1C, GSPT1, H1-0, H3C10, HAGH, HDGFL2, HEBP2, HYCC2, IKBIP, IL18R1, IL1R2, IRS2, JAZF1, JUND, KAZN, KCNJ2, KLC3, KLF1, LAMP1, LMNB1, LSP1, MEX3D, MID1IP1, MYB, NINL, NT5E, ODC1, OR2W3, PAQR8, PCED1B, PREX1, PROK2, PRRG4, PTMS, RBM38, REM2, RESF1, RILP, ROGDI, SESN3, SIAH2, SLC22A23, SLC4A1, SLC6A8, SLCO4C1, SMIM5, SYTL3, THBD, TMPRSS9, TPST1, TREM1, TRIM58, VNN2
Column: media-5.xlsx-Frequency_of_selected_DEGs-Gene_symbol

Paper: PMC11212969
